Source: Rummagene, which extracts columns of genes from supplementary tables. Genes are given as human symbols even where the study used another organism, and not in the table's order.

Genes (145): SV2B, ITFG1, MORF4L1, CALD1, TMCC3, ZFAND6, DHRS7, WDR36, EFHD1, COMMD2, RNF121, ENPP5, MOGAT2, MRGPRG, PSMD12, ZNF410, PDE6H, NRL, DGUOK, HSD17B12, EML1, MFHAS1, ELMO3, ARVCF, MGST2, CHRNE, USP19, CLASP2, SLCO4A1, PPP1R1A, DHX15, RBM43, PAK4, CASKIN1, TXNDC15, EVPL, RPS6KA3, ASB11, MAP3K1, SCARF2, ESCO1, PDK1, FAM117B, MUC13, ARHGAP5, UGT1A6, DCXR, CD3G, B3GALNT1, SEC24C, HSBP1, HUS1, UPF2, FBN1, NFAT5, GCOM1, NECAB3, HOPX, SCAMP1, WDR53, SF3B1, MTA3, UBE2Q1, CCDC80, PTEN, MNS1, PBX1, MIOX, LEF1, SULF1, TOR1A, STAG1, PPP1R7, GATAD2B, PGD, NUDT4, LMO2, ADGRA3, RELA, HELZ, SLC17A6, TFPI, STMN1, UAP1, NR6A1, TMEM183A, CD74, RPL22L1, ZNF318, PLEKHF1, TAT, HM13, HEXB, NOL8, SRF, VNN1, GCGR, RPL17, STIM1, CRYBA2, ZMAT3, PLAT, RNF32, MAP3K9, EGFR, SNX18, MAP4, ATP6V0B, COL1A1, ZEB2, PDE1A, LZTR1, CDC14A, TNPO2, CIAO2B, SEPTIN1, R3HCC1, NEB, KLF12, CD19, FLI1, ATCAY, NDUFA2, THBS1, CASC3, ADCY3, ZDHHC6, TOR2A, KIF21B, RNF183, DDX6, KCNE5, ZBTB22, CASQ2, GADD45B, ADNP2, HPSE, CNOT8, AMOTL2, E2F6, SRXN1, CD47, PCGF2, ATM, RDX
Column: 1471-2164-10-67-S1.xls-genes_assigned_GO_functions-Unnamed_2
Caption: The Additional file **1**  Additional file 1Transcripts dysregulated by adenovirus E1 transformation. Summary of transcripts that were differentially expressed as determined by the DNA microarray technique, using criteria outlined in the Methods section and presented in three tables listing (1) the named genes with gene ontology annotation, (2) the genes identified by bioinformatic analysis of dysregulated transcripts but lacking gene ontology annotation, and (3) transcripts that lack gene identity and annotation  Click here for file

Paper: PMC2651901
